Paper: PMC4132707
Source: Rummagene, which extracts columns of genes from supplementary tables. Genes are given as human symbols even where the study used another organism, and not in the table's order.

Column: supp_gku540_nar-03695-r-2013-File009.pdf-0-Antigen
Caption: SUPPLEMENTARY DATA
Genes (5): EZH2, MBP, RBBP4, SUZ12, EED
